Paper: PMC6884545
Source: Rummagene, which extracts columns of genes from supplementary tables. Genes are given as human symbols even where the study used another organism, and not in the table's order.

Column: 41467_2019_13427_MOESM5_ESM.xls-Supplementary_Table_6-Unnamed_1
Caption: Supplementary Data 2
Genes (167): AAGAB ADGRL2 ADGRL3 AGO4 AHNAK2 AK9 AKIRIN2 ALDH18A1 ALG13 ANP32A AP3D1 AQP1 ARMC6 ASL ASTL ATF7IP ATP12A ATP2A2 BCAS2 BCKDHB BCL7A BICC1 BMP15 BMP2K BMPR1B CACNA2D2 CCDC25 CCND3 CD164 CDA CKLF CMTR2 CNOT8 COPS2 CORO2B CPAP CPEB1 CSNK1A1L CXCL14 CXXC5 DCBLD2 DDX49 DHCR7 DIS3L DNAAF5 DNAH5 DPH6 EFNB1 ELAVL4 EMG1 EPPK1 FAM13A FBXO16 FEM1B FGF14 FIG4 FRS3 GBE1 GCH1 GEMIN4 IFT56 IMMT INTS9 IQCH ITGA11 JMJD6 KCNMB1 KDM5A KIAA1549L LARGE1 LCTL LIAS LIN54 LMBRD2 LRRC1 LRRC8D LUC7L3 MAP2K1 MAP2K5 MED20 MEGF10 MEGF11 METTL4 MSH4 MYH3 MYO9B NAPA NAPB NEMF NEUROG1 NFYA NIPAL4 NOP56 NQO2 NRBP2 PAK3 PARP6 PCSK4 PGAM1 PGC PHKA1 PHLDA3 PIAS1 PIM1 PIM3 PLP1 PMM1 POLDIP3 PRDM1 PRKAR1A PRKAR1B PRPF38A PRPSAP1 PSIP1 PUF60 RANBP3 RBBP4 RBPJL RFC1 RNF157 RNF17 RNF20 ROBO1 ROBO2 RPL4 RPRD1A RUBCNL RWDD2A RXRA SCRIB SECISBP2L SHC4 SHISA5 SHROOM2 SKI SLC25A42 SLC25A46 SLC30A9 SLC4A4 SMAD3 SMAD6 SOS2 SPHK1 SRRT SUCLA2 SUGP2 SURF4 TAF8 TFEB TIAM2 TIPIN TNFSF15 TNKS TRIM71 TRIM9 UBALD2 UBC UBE2O UBE3C UGDH UNC5C UTP15 VEGFA WBP1L WDR19 ZC3H7B ZWILCH

Column: 41467_2019_13427_MOESM5_ESM.xls-Supplementary_Table_6-Unnamed_4
Caption: Supplementary Data 2
Genes (156): AAGAB ADGRL2 ADGRL3 AHNAK2 AK9 AKIRIN2 ALDH18A1 ANP32A AP3D1 AQP1 ARMC6 ATF7IP ATP12A ATP2A2 BCAS2 BCKDHB BCL7A BICC1 BMP15 BMP2K BMPR1B CACNA2D2 CCDC25 CCND3 CD164 CDA CMTR2 CNOT8 COPS2 CORO2B CPAP CPEB1 CXCL14 CXXC5 DCBLD2 DDX49 DHCR7 DIS3L DNAAF5 DNAH5 DPH6 EFNB1 ELAVL4 EMG1 EPPK1 FAM13A FBXO16 FEM1B FGF14 FIG4 FRS3 GBE1 GCH1 GEMIN4 IFT56 IMMT INTS9 IQCH ITGA11 JMJD6 KCNMB1 KDM5A KIAA1549L LARGE1 LCTL LIAS LIN54 LMBRD2 LRRC1 LRRC8D MAP2K5 MED20 MEGF10 METTL4 MSH4 MYO9B NAPA NAPB NEMF NEUROG1 NFYA NIPAL4 NOP56 NQO2 NRBP2 PAK3 PARP6 PCSK4 PGAM1 PGC PHKA1 PHLDA3 PIAS1 PIM1 PIM3 PLP1 PMM1 POLDIP3 PRDM1 PRKAR1A PRKAR1B PRPF38A PRPSAP1 PSIP1 PUF60 RANBP3 RBBP4 RBPJL RFC1 RNF157 RNF17 RNF20 ROBO1 ROBO2 RPL4 RPRD1A RUBCNL RWDD2A RXRA SCPEP1 SCRIB SECISBP2L SHC4 SHROOM2 SKI SLC25A42 SLC25A46 SLC30A9 SLC4A4 SMAD3 SMAD6 SOS2 SPHK1 SRRT SUCLA2 SUGP2 SURF4 TAF8 TFEB TIAM2 TIPIN TNFSF15 TNKS TRIM71 TRIM9 UBALD2 UBE2O UBE3C UGDH UNC5C UTP15 VEGFA WBP1L WDR19 ZC3H7B ZWILCH
